Paper: PMC8237035
Gene lists read by software from the paper's tables and supplementary files (Rummagene). Names were converted to human gene symbols, whatever the organism studied; row order is not kept.

Column: 12079_2021_632_MOESM1_ESM.xlsx-1_Activation_inhibition-prot2_name
Caption: Supplementary file1 (XLSX 1021 kb)
Genes (41): IRF3 IFIH1 AKT1 MAPK14 NBR1 HIF1A TMPRSS2 CASP3 ULK1 RIGI ITCH RPS6KB1 TAX1BP1 GABARAPL2 PIK3CA TRAF6 STAT1 MAVS JAK2 ATG13 LARP1 TRAF2 EIF4EBP1 SQSTM1 MAPK8 MAPK1 VPS18 CASP9 CASP8 TNKS TGFBR1 MTOR TRAF3 IRAK1 TSC2 PLA2G4A NKRF ACE2 MAP1LC3B RHEB MAPK3

Column: 12079_2021_632_MOESM1_ESM.xlsx-2_enzyme_catalysis-prot_name
Caption: Supplementary file1 (XLSX 1021 kb)
Genes (25): MAPK3 RPL24 IKBKG EPHA2 SQSTM1 ACE2 TRAF2 YAP1 AKAP12 MAPK1 PLA2G4A TANK AKT3 MTOR NFKB2 SMAD1 MAPK14 MAVS ULK1 EIF4E MAPK8 POLR2B JUN SMAD5 AKT1

Column: 12079_2021_632_MOESM1_ESM.xlsx-4_protein_expression-prot2_name
Caption: Supplementary file1 (XLSX 1021 kb)
Genes (315): CPSF7 CFB RIPOR1 IL6 CCL8 CD2 ARHGAP17 NRG1 NNMT ACTG1 TBC1D1 TGM2 CD8B CD8A SERPINE1 FGF2 APOA2 TNS4 SKAP1 PLEKHA3 GLIS3 CXCL16 MEF2D MTFR1L IRS2 CCL5 EPB41 RAC1 IL9 ZFYVE16 CD4 EIF4EBP1 PPBP RPRD2 PF4 CPN1 WAC IL5 PCBP2 MVB12B PHACTR4 MKI67 FGD6 CXCL8 MAP4 EML3 IRF2BP1 C1QBP PPHLN1 CD5 LBP FGB VIM NCOR1 PHLDB1 ALB CD177 ERBIN IL33 SERPINA10 LGALS3BP DEFA1 CCL15 CALCA TMX1 PRR12 NFKB2 GSN MAP1LC3B WDR44 SAA4 APOC1 H1-4 MAP1B RPS6KB1 WASF2 TF ALDH3A2 SPAST CXCL2 CXCL9 ORC2 SAA2 SAFB HRG KRT8 MCM4 SLC4A4 CBY1 IFNG PRKAB1 SPECC1 MYBL2 CAMSAP1 MIA2 EP300 IL7 PRMT2IP C6 NUFIP2 FOSL2 CNNM4 INO80E LYN CFH KHDRBS1 CARD11 LARP1 STAT1 RSL1D1 SCRIB TUBA1A PLEKHM1 TBC1D4 EPHA2 APOD ARHGEF2 CASP2 SLAIN2 IL12A BTN3A1 CSF2 VGF MMP9 AKAP12 CCL4 CREBBP FOXO3 APCS TPO IL4 LRP2 NR2F6 TPR APOH SYNPO MYO18A ZYX PPFIBP2 FYN TP53I11 IL1B SLC35H1 MAGED2 DAGLA SQSTM1 EHBP1 LCK BET1 AHNAK FLNA MATR3 JUNB A1BG PRRC2A CAV1 IL16 CHEK1 CFP SF3B1 HDAC4 SIGLEC5 FGG ACACA CASKIN2 KIF13B TCOF1 BAZ1A ACE2 ARFIP1 APPL1 ACIN1 TNFAIP2 TLN1 DBNL TNS3 CALD1 TMPO TSC22D4 GAPVD1 IL17A SAA1 CAMK4 HBB PTPN12 AKT1 EIF4ENIF1 APOL1 CCL26 HSPB1 OSMR IL22 FGA CFI IL21 ATP2B1 PXN PDHA1 GJA1 PPP1R12A ITGA3 DENND4C HLA-DRA CD247 GORASP2 IL2 CXCL13 SLC4A7 CCL2 LRG1 SRSF6 IRAK1 SPEN RBL1 SPTBN1 EPB41L1 KDELR2 FUNDC2 CRP CIC MYC PRRC2C USP10 GFPT2 CD3G HP NDRG1 FBRSL1 CXCL12 AGT APOA1 DIDO1 IL1A CD14 TAOK2 ARHGEF10 NCOR2 CCL21 GIGYF2 THRAP3 EIF3A FN1 MARK3 ADD1 ZC3HAV1 CNOT12 ASPH HDAC7 PLEC ITIH3 VEGFA SERPINA5 HJURP APOM KSR1 JUN CCL3 BCL11B EPB41L2 XRCC1 RTN4 KRT7 C1R EPS8 ENO1 IL13 TMPRSS2 GPRC5A IL10 EGFR SERPINA3 SMARCC2 ACTB WASHC2A HMGA1 MTOR HIF1A POLR2B EPDR1 FLNC TJP1 TOP2B GOT1 SOD2 C8A CD3E C1S GMPS ITIH4 SRRM1 CXCR1 SRRM2 CCL11 ADD2 CTNND1 CXCL10 SH2D4A BOD1L1 CSF3 IL18 CCL27 IL2RA INPP5F CCL22 TNF DBN1 PDGFA HBD CCDC88A LUC7L2 GP1BA DSP PAK2 CD7 CARHSP1

Column: 12079_2021_632_MOESM1_ESM.xlsx-5_molecular_association-prot1_name
Caption: Supplementary file1 (XLSX 1021 kb)
Genes (1543): COMT MARK2 HSPA1L HSPH1 NUP54 TBC1D8 SLC27A2 DCTN1 TNFRSF10D B4GALT1 EMC8 PMEPA1 HSPE1 SEPTIN8 KIAA0319 LPAR1 CSNK2B GINM1 TNFRSF10A C2CD2 TMEM106C ANKIB1 NDC1 DGAT1 MRPS5 LARP1 ELOVL6 SLC16A6 STX10 MOB4 SNIP1 FBXO46 APOB STEAP2 PCDHA4 SLC35F6 POLA2 ABHD16A FKBP7 FGA RHBDD2 ZMPSTE24 JAKMIP1 NDFIP1 C1QL1 UBAP2L LRP8 PRKAR2A RHBDF2 DDX60 LTN1 PACC1 RPL36 AKAP8 CALU PDS5B UGGT2 DHCR24 TMT1B STARD3NL CAMSAP2 EDEM3 SEPTIN11 IARS2 TPD52 GCC2 NBEAL2 TNFRSF21 EXT1 BAG4 CAPRIN1 CAP1 TIMM17A SUGT1 PPP2R5A DDX21 STX4 EXTL3 ACADSB ATP8B1 PPP1R12B PTPRD TMED4 TMEM168 INTS5 HOOK3 SELENOF RAB8A BRD2 ACVR2A CCDC186 CIP2A ATP7B NARS2 PTPA UPF1 MIPEP CPD SLC22A5 MGAT2 NDFIP2 SUMF2 SSBP1 RCHY1 HMOX1 ATL2 GFM1 BRI3BP LRRC8A GALNT2 FAM241B HACD2 TRIM47 UBL3 DOCK1 ACAD10 LMO7 KIAA0930 TMEM256 RAB14 HINT1 AKR1A1 USP9X PIGU VPS11 RBM41 LRRC8D MMP15 BMPR1B TBCA ACSL3 SETD2 RHOB GPAA1 NCAPD3 RAD17 MCUB EXOC4 DOCK5 PASK TIMM29 SRPRA TOR1AIP2 PSMD11 SCAMP2 PSMD12 PLPP6 MDH1 UBE2J1 SLC12A9 RAB5B NRSN2 NDUFA12 SELENOS FKBP10 EXOC8 ZNRF3 CDK5RAP2 RAB7A TRMT2A CEP250 TOM1 GNAL TMEM70 COG7 ZFPL1 CRTC3 THADA KIF7 PMPCB TM9SF2 FMR1 EXOSC3 SPNS1 TFB1M SPG11 SRPK3 NDUFS2 APOOL CISD3 NECTIN3 RDX RNF41 TSN PPIG RBM5 SPTLC2 GORASP1 SRP19 MFSD8 SLC25A24 UCHL5 DSC3 PTDSS1 VPS41 NCAPG2 BZW2 TGFBI RNF145 SRP54 SERPINE2 ATP2A3 LGR4 ALG14 FURIN SCAMP3 PPA2 SLC30A1 TRAF2 RINT1 PCM1 PLEKHA5 SEMA4B DAGLB PROS1 EPN1 FBXO2 EXOSC2 NDUFB11 STX16 SELENOK MRPS25 POGLUT3 ATP5F1D TMEM41A SEPHS1 SDF2 ACAT1 IMPDH2 MTX1 NDUFS8 ZC3H18 DYM TUSC3 GPR37 NPC1 SERPINH1 SAYSD1 METTL16 MUL1 ENTPD4 NEO1 TTC17 POLD1 SLC37A4 P3H3 BTAF1 ADIPOR1 TGFBR1 UBIAD1 MGST1 EXTL2 GARRE1 GBA1 HS6ST2 PROCR PRPF40B HNRNPA3 ERO1B CTTN TYW1 ERGIC2 SLC12A6 TOR1AIP1 AREG MTCH1 RING1 SCAMP4 DCBLD2 DNAJB1 HSBP1 NDEL1 SLC7A6 STIP1 LSR AMIGO2 PRRC2B SCARA5 TGOLN2 VPS16 AFG2B ADAM15 ERGIC1 LRP11 ZDHHC20 UCHL1 MIPOL1 GEMIN6 AAR2 SPIRE1 NUTF2 PSMC2 G3BP2 RFWD3 FAM162A KIF5B MOV10 EPG5 AP2A2 DRAM2 MTCH2 INTS1 ATP13A3 CLU ELAVL1 LLPH TBKBP1 CEP135 NINL VMA12 EXT2 ZYG11B PAQR5 FADS2 SLC9A1 MGRN1 SERPINE1 FBXO6 TRMT1 IGFBP4 RAB21 BMPR1A L2HGDH ATP8B2 PSMA4 YIF1B CEP68 CAVIN2 MFGE8 MARK3 UBAP2 RNF19A RMND1 DCTN2 CD38 FSCN1 TRIP6 PDS5A ELOB CLCC1 AASDHPPT TKFC FH TM4SF1 CEMIP2 PSMA5 GOLM1 CSE1L MYRF IL13RA1 HLA-E CYB5R3 STOM TMF1 STC2 PNKD MAFG POGLUT2 UGCG NKTR SLC39A14 TMEM214 NEDD1 TCIRG1 DIPK1A NRP2 GHITM PTRH2 LGALS3 ORC4 GOSR1 PITRM1 NEU1 FBN1 SPINT2 NME3 TSPAN14 XPC RAE1 MTFP1 TNFRSF10B GBF1 NF1 LRP12 MTFR1L TMEM135 RUFY3 MOSPD2 YIF1A GCN1 TTC13 RAP1GDS1 AHR MSH6 TBL2 CELSR2 FAT1 TMEM237 TMUB1 WDR83 SAAL1 RELL1 COQ6 TMEM248 STXBP3 NPTX1 MRPL1 TMED10 SLC23A2 PRXL2A PTGR1 CCAR2 PTPRJ MRC2 MACROH2A2 CLGN OSGEP FANCG ATP5PO TIMM9 PDLIM1 STIM1 PC TLCD1 BCKDK ARFGEF1 MARCKS ATP11C MSN NUP133 GLMN CAAP1 SYMPK CNNM3 HOOK1 VASP RTRAF PLOD2 BAG2 SLC4A4 ATP5PD ALG6 IRAK1 WWP2 NUP155 TMEM245 TMEM221 TBC1D15 TNFAIP2 CRKL WDR83OS UBTF SCAI SEPSECS PPP2R1B CLASP2 EPHA2 GOLGB1 BAG5 CRYZ CTCF DCAF7 EXOSC5 MT-CO2 EFNB1 AK4 FANCD2 C5orf15 UGT8 EXOG HNRNPDL ALDH2 GJA1 ECE1 BLTP3B COTL1 SGCD VPS45 TOR1A TMEM156 SLC30A7 HIBADH XXYLT1 TMEM177 CEP131 WBP2 CIT MEPCE NPLOC4 POLD3 COG4 MLF2 ADAMTS1 PXMP4 QSOX2 HOOK2 ALG11 COLGALT1 SORT1 DNAJC7 ZDHHC13 HGH1 FADS3 EXOC7 RAB1A CD99L2 HS2ST1 DPAGT1 PELO ALDH18A1 CACNG6 NPC2 SCARB1 SIL1 TMEM223 ABCF1 WASHC4 FASTKD1 VMP1 VTI1B INTS4 LTBP1 NDST1 HMGCR POMGNT1 FBXL12 RNF149 MAPRE1 APOL2 LSS AKR1B1 GDF15 SLC2A6 VPS39 SH3GL3 MYO18A RETREG3 CLDN12 TBC1D1 HSPA4 DGLUCY CANX SNX27 EFHD2 CARM1 NUP93 PSEN2 CLTRN PSMD4 SLC16A4 EBP CALML5 TES INTS2 CLDN1 LEMD3 RIF1 AGPS AP3B1 MUC13 ZW10 PLAU PUM3 RNF213 TACO1 HMGN1 ERC1 CEP350 HSPA5 ABCC10 LPCAT4 CCNT1 COX5B PFDN2 AATF ARFIP1 COPG2 DTYMK SS18 USP34 TMX1 GOLGA5 CXCL5 HAX1 LMAN1 PTPRA ADAM10 TRAFD1 CANT1 PRPF40A NR5A2 LMBRD2 SLC30A9 PTGES PCDH9 USP8 ADGRG1 ZDHHC9 CTNNA2 REEP5 ASCC3 PIBF1 SLK TP53 DYNC1LI1 CNTRL CAV1 NOVA1 ARF6 AASS FANCI VAMP4 SLC12A7 CD99 RNF130 DAD1 PGAP2 GLO1 LRIG3 TIMM17B RNF8 SPAG9 TARS2 XPO4 NAPG HEATR3 AP2M1 SOAT1 FOXK1 MET HDHD5 ALDH5A1 GNB1 OSMR EZR XPO1 GOLM2 HERC1 SLC25A21 SUN2 TXNDC11 PUSL1 VPS18 DLGAP4 SMS RNF40 MAVS NUP210 NOTCH2 ECI1 TM9SF3 CSDE1 SEMA4C CYP2S1 TARBP2 RUFY2 DOCK6 CHD3 ADAM9 FOCAD ERO1A ATP1B1 FKBP1A DPY19L4 COPB1 NSD2 PEX13 DNAJC19 ABCC1 NUP214 ABCB8 MT-ND4 UMPS OSTC PLIN2 CMAS SCFD1 PLEKHG4 RUFY1 WDR72 COG6 ABCB10 STAM2 FGB TNFRSF1A ECSIT TIMELESS DPY19L1 UPK3B FYCO1 BICRA ADCY9 PPP2R2C CHST14 CNDP2 CHPF RTN4 SIRT3 LARP4B IPO11 NXF1 XPOT PCCA AP2S1 ACADM BMERB1 TMEM39B PGM1 ELOC AGMAT CYP1B1 SLC23A1 HSPA8 PTGES2 ROR1 SLC46A1 YIPF4 TGFB2 IDE IL6ST CAMSAP1 SEPTIN2 MTPN GPX8 CSNK2A2 ABHD5 XPO5 MAP4 CTDNEP1 KDELR1 GAL3ST1 GALK1 SLC35D2 MDM2 TM2D3 TAF4 ZDHHC6 WWP1 KIT TMTC4 TTC27 PTPRM TMEM68 FBLN5 CYB5B MGAT1 RAB5C ATP5PB DICER1 HPS6 MIA3 G3BP1 ITM2B PSMC4 ATP2B4 UFD1 SLC35F2 TUBGCP2 ATP12A ITGB4 SRP72 PTPRS PI4K2A INTS8 TBC1D9 ACTN2 UNC13D SLC35A1 SNX2 SCAP SLC45A1 IMMP1L LDAF1 BLVRA B4GAT1 TM9SF4 IL31RA PMPCA CKAP4 TCF12 EXOC5 S1PR3 MCM3AP SNX1 ANXA6 KIAA0232 ECHDC3 MACO1 RPAP1 CD44 RNH1 PMM2 RABL3 MICOS13 CNBP SPART HSPA4L PRPF39 UGGT1 CD70 ACP2 RAB32 CDK5RAP3 TSLIG3A POMT1 GUF1 LDAH ZYX ATP5MG DNAJB5 MIB1 LRP10 GOLGA3 MAIP1 BAG6 SMCHD1 BZW1 TRIM59 CKB TMEM11 VKORC1L1 UPK1B GPX1 BCS1L TGFBR2 ITGB1 CEP112 HS6ST3 RABEP1 ENTPD6 MAP7D1 FLRT3 ANKHD1 GEMIN8 DNAAF5 CLPTM1L SGCB PPIL3 ACO1 SEC23IP THTPA SPCS1 OS9 SLC35F5 ATXN10 ALG5 EMC10 GLA LSM14A NHERF1 SFXN5 RIPK1 ACSF2 PEX6 PPT1 GORASP2 TRPM4 SEPTIN10 ST8SIA4 MGLL RBM28 SLC61A1 PRKAR2B DNAJA2 PHB1 TNFSF15 POLR1B COG1 TGFB1 TXNDC16 VSIR NECTIN2 GSPT2 FAM120A ARFGEF2 BROX SERPINB6 USP54 NDUFAF2 TAX1BP1 SHTN1 DTWD2 POFUT1 BCAM SARM1 TPR STX2 S1PR5 ABHD10 PLD3 GALNT12 PHPT1 TIMM8B SIRT5 GLCE FKBP4 PCNT TLE3 ELOA TMEM192 RAB18 SNX17 REEP6 SLC20A1 PLOD1 PKP2 TOM1L1 HDGF CUX1 ODR4 PCCB SLC38A2 PSME3 GNS RANBP6 RRP9 RFT1 ZNF148 EEF1A2 SLC6A6 SLC1A5 ERMP1 REXO4 FASTKD5 ADGRG6 IFNGR1 HECTD1 GABARAPL2 TMEM258 CAVIN1 NOP53 MRPS27 ELOVL5 DHCR7 PRKDC RBFOX3 SQLE DDX39B CDK12 DNAJB4 CDH16 NT5C3A VAMP7 URB1 EXOSC8 TMEM254 HSPA9 TMED5 PIGS TMEM164 EIF2A NOTCH3 CERS2 PSAT1 UBQLN1 FAR2 IPO8 PLIN3 EDC4 COG2 ACVR1 CSNK2A1 TRAPPC5 ITGA3 RNPEP CCDC22 RAB34 COX4I1 TWSG1 ATP5PF ELMO2 B3GALT6 ZDHHC5 TAF2 PTDSS2 RAD23A NCOA4 BSCL2 VDAC1 COQ8B MID2 PHB2 NUDT19 ADPGK RARS2 LDLR NUP62 GIGYF2 CCDC86 HDAC2 PYROXD2 POLA1 ANXA5 CTNNA1 OPN3 GCC1 VTI1A MDN1 SDF4 LRRC47 ITPRIPL2 SEC61B ACO2 PPIC UBE3C SMPD4 RAB3D GRIPAP1 FKRP MALL OPA3 KITLG NDE1 COPS4 SELENBP1 NEMF TUT1 PCDHA12 MSMO1 HNRNPM ACLY PDHX DYNC2H1 MYCBP2 ARMCX3 FPGS ABCB11 HK3 TNPO3 TRIR CDK4 TOMM70 TLCD4 GFER TOR3A CRIM1 F2RL1 PRRC1 SGCE MRPL28 TRIM9 PRIM1 IGFBP3 LUZP1 MTHFD1 BICC1 PLXNA1 RBX1 ATM HUWE1 EMC4 GNPAT NDUFA10 NLN TCEAL4 STX6 NCAPH2 NDUFB5 P3H4 MAN2A1 SEL1L HARS2 STRAP IL17RA HNRNPUL2 NR2C2 UNC50 CMIP NMD3 PEX2 MAT2B STEAP3 ZBTB20 C5 TMEM43 FITM2 HAUS6 MROH1 NLRX1 RBMXL3 GPR39 CYBRD1 MTHFD1L PRKCSH TYSND1 ATP6AP1 GGCX TXLNA PCYT1B PCSK6 HSD17B8 LRFN1 CNEP1R1 SLC15A4 STT3A ATE1 DDX10 UNC93B1 SLC33A2 RB1CC1 RDH14 PPIB TOR1B HMGA1 JAK1 COG8 RNF20 MOV10L1 ETFA ZFR LOX NCEH1 SNAP25 SLC19A2 ALDOB NCF2 XPO7 RTCB PTCD3 ITM2C STX12 UBE4A NDUFB9 VAMP2 BICD1 SYPL1 NSF GGH PCNP BAG3 PTPMT1 SAMD8 TTYH3 BRD4 GOLIM4 CNTNAP3B HTATIP2 SEC31A NUP58 FKBP15 HAVCR1 NOL10 MICA CLCN7 ANO6 EPN2 MAGED1 PLXND1 NRG1 TMED2 ADAM17 HLA-C TAMM41 PCDHAC2 RAB2A TMPPE GNG5 UTP20 FOXRED2 COX5A GCLC ERP44 PRDX5 GLT8D1 PRKACA PPA1 ITCH CLINT1 STAT6 PYCR3 BMPR2 VEZT WDFY3 FDFT1 DCAF1 GANAB TK1 SLC29A3 SNX5 CENPF LRBA SEC16A ACE2 CS FXR1 ANGPT4 GCNT3 STUB1 TMEM87A PDIA3 JAGN1 DPY19L2 CHPT1 ZC3H7A LSG1 DENND11 FAF2 PVR INTS12 AKAP9 NUP88 DNMT1 AP2A1 GRPEL1 NBR1 SLC12A4 ACVR1B MEAK7 PRAF2 GET4 SMIM1 ENDOD1 HLA-A CUL2 PABPC1 PLAT NOTCH1 TREX1 TBC1D20 SIKE1 AARS1 PALM OCIAD2 NUBP2 MAN1A1 TRIM7 SCAMP1 CEP170B XPO6 CHPF2 ZNF503 FAM8A1 LMAN2L IPO13 COG3 VPS13A DEGS1 NETO2 TNPO1 TAPT1 PIP4P2 NAT14 NFE2L2 CHD8 NBAS GLYR1 MARK1 CAND1 SLC33A1 KLHDC2 MRPS2 BET1 LRRN2 GSK3A WFS1 PDIA6 PLEKHF2 FBN2 TXNDC5 ATP6V0A2 PNPLA2 ALG8 VPS8 PPP4R2 TMEM131 ELOVL7 FXR2 SMC6 IDH3B PCMT1 EIF4H ATR MOGS ZNF318 FAS SEPTIN9 SLC30A6 ITGA6 ITPR2 TTI1 EIF2S2 STX7 TNPO2 RAD23B NUP98 SLC35A2 MKRN2 LMNB1 EVA1C PFKP NGLY1 FUCA2 PDPR DPY19L3 TBK1 NUP188 SLC29A4 BLM AGPAT3 LCLAT1 ADGRA3 TCTN3 RBPMS EPCAM UBE2G2 HFE DPH5 NDUFS1 CHMP2A FXYD2 VDAC2 BNIP3L GUSB PON3 LMAN2 PDZD11 PSMD8 PRIM2 CLIP4 SPTLC1 DCTPP1 PIGO CSGALNACT1 PCDHGC3 CWC27 HMOX2 CDH17 ZDHHC3 GOLGA2 OGDH CLASP1 NUBPL CBR1 SCCPDH CTSB LAPTM4A ERBB3 ZDHHC18 IMMT SLC26A2 EGFL7 ZNF250 PISD PTPN11 HLA-DMB POR IDH1 BAMBI ITGB5 MPHOSPH10 MED24 SYNGR3 PTBP2 NDRG1 HYOU1 MT-ATP6 DNAJC11 ARL6IP6 PEX10 LRFN4 RALA MYOF NIPA1 KYNU CA12 ACADS EVI5 PGK2 STX5 DOLK NDUFAF1 MCFD2 NEK9 EEA1 HM13 GOSR2 TLE5 TM9SF1 NUP85 SCFD2 SLC44A2 PRPS2 MYEF2 OBI1 CYB5A FAM234A PON2 TBCE TLE1 HLA-G IGF2R TNIP1 PLP2 MRM3 RHEB NUP205 AKR7A2 CAV2 NCDN KIF2B GNAQ ATRIP RHOA TANK APH1A VMA22 INHBE VDAC3 BCAP31 TIMM10B FAM20C CEP43 STRA6 TMEM97 PABPC4 ATP5F1B SPCS2 PRDX4 RAB13 CYB5D2 TUBGCP3 LETMD1 EMC1 VPS26A IL10RB BRAT1 SURF4 ALDH7A1 ATP13A1 PIGT EMC2 EXOC6B EML4 RAB10 TIMM10 DNAJB2 NKRF HIGD2A ARHGEF2 COG5 YKT6 ATP5F1C SLC30A5 ATP6V1A JAK2 CYP51A1 TBCB ATG9A USP13 SLC4A2 MPZL1 TNFSF9 CALD1 EXOC6 ZC3H15 GNA13 TMED9 STK11IP ANXA4 FKBP3 LMCD1 PDE4DIP P4HB SLC39A1 PTPRF GPD2 HTT CLIP1 B2M PKN1 ERLEC1 ACAD9 B4GALT7 SMOC1 ALG13 HSPA2 FKBP8 SBNO1 SLC35B4 LARP7 SRXN1 EMC3 ZDHHC21 OAT ITPR3 NGDN NIN FASTKD4 RAB5A MAN1B1 SLC18B1 CCDC9 AKAP8L TTF1 USO1 PDIA4 RBM33 HSD17B12 SLU7 QSOX1 GOLGA7 MACF1 DIS3 UBXN8 PSMC5 SGSM3 GGT7 SLC75A1 PEG10 VPS53 GPAT4 RHBDD3 TPBG STOML2 FAM20B TSKU SEC61G RPN2 SIGMAR1 RETREG2 COL6A1 FUT8 EIF4E2 VAMP3 NTS CD81 IGF2BP2 GTF2F2 CNTNAP3 IMPA2 SLC6A15 SGPP1 LTBR SHC1 MTARC1 URB2 LPCAT3 ORAI1 DCAKD ERLIN2 HSPA13 DHRS7 EIF2B1
